Source: Rummagene, which extracts columns of genes from supplementary tables. Genes are given as human symbols even where the study used another organism, and not in the table's order.

Genes (10): ARL15, RHOC, HOXD8, ADGRL2, EYA4, PIK3R1, SLC7A6, ASTN2, EPB41L3, RNF152
Column: srep45040.nxml--Index_Gene
Caption: loci for eGFRcrea including 10 novel loci (lead variant p-value < 5 × 10−8, **Table 1**)  The 10 novel genome-wide significant loci (p < 5 × 10−8) associated with eGFRcrea in up to 110,517 subjects from up to 33 studiesLPHN2RHOCHOXD8ARL15PIK3R1EYA4ASTN2SLC7A6EPB41L3RNF152

Paper: PMC5408227
